Paper: PMC9162436 (part 2 of 2)
Source: Rummagene, which extracts columns of genes from supplementary tables. Genes are given as human symbols even where the study used another organism, and not in the table's order.

Column: CTM2-12-e845-s002.xlsx-Gene_Hubs-target_ensembl
Caption: Supplement Material  Click here for additional data file
Genes (2267): ADGRB2, AMOT, VPS4A, TM7SF3, RPRD2, MRPS12, CCR10, IER2, SF3A2, BRWD3, SF3B3, ARNT, GABPA, LIX1L, RAB7A, BLMH, RPL3, KIF23, NT5DC3, TMEM242, CYLD, TNRC18, PPP6C, RRAS2, PPIL1, PKNOX1, COL5A3, YIPF2, SFPQ, CDIPT, SESN3, DDX3X, BPTF, PSD, FAT4, SELENOS, IVNS1ABP, DNASE1L1, AURKB, RBM12, QTRT2, KIF5C, USP36, INTS1, ABCC10, TMEM43, TPRA1, CTNNB1, TMUB1, JPT1, PPM1L, CLASP1, SUPT16H, SMYD5, FHIP1A, BCL2L2, SLC7A5, RAB12, RAB11FIP2, GPR25, MYO19, MARCHF5, SCAMP3, REEP1, PMAIP1, LRRC59, ETV1, HSP90AA1, STARD7, RNF138, NET1, SLC9A6, ARHGDIA, FGFR4, RRAGD, PPP6R3, ACTG1, TMEM138, CREBRF, UBAC2, RUSF1, TBC1D20, DHRS13, FRYL, MYC, CITED2, XPO1, MCRIP1, RIC8A, TNRC6C, CARD10, ADIPOR1, TNIP2, MAML1, GSG1, FITM1, ZNF91, PPFIBP1, GIGYF1, TOB2, AURKAIP1, MCM8, CCSER1, PTOV1, RPS5, ZNF391, ZNF33B, IL6ST, HSPA1A, NUP50, CDK16, SNX11, RAMAC, RACGAP1, CCND3, ZFP28, FKBP1A, SINHCAF, ABR, HOXA3, DCAF7, USP15, P4HB, ATAD5, ZNF580, HYCC2, HSPA5, OGFOD1, KCTD12, PAFAH1B1, BAZ2A, PHACTR2, MTREX, FEN1, NFX1, KLF7, MAP4, GNAL, TMEM87B, TMEM245, N4BP1, ZNF687, IL2RB, INO80C, RASA2, SIPA1, ZFAND6, GNG12, TMX2, TUSC3, PLXNB2, ETS1, DNAJC9, OTUD4, NR6A1, PDXP, MCM7, NRBP1, CHRNA10, ZBED1, PER1, CARS1, TFAP4, NR2C2, SF3B2, ZNF43, CUL3, U2AF2, GSTCD, DCUN1D1, ANKRD23, ARMC12, SLC9A1, ZNF711, EPB41L4A, AGFG1, BCL7A, ZNF106, RMDN1, SMARCA4, KMT2B, YAP1, MYH9, NFIA, EDA, SLC4A7, PRDM2, RBM4B, M6PR, IRAK1, BCL11A, HAUS3, POLR1F, ARL1, TBCC, MON2, DYRK1A, AGO4, ENHO, KANK1, CCDC59, CNIH1, SEC16A, NCLN, SZRD1, MLXIP, PTPN3, ATP2B1, ATG9A, PLEKHG2, SLC38A4, MDM2, ATP6V1G1, SLC2A3, TBKBP1, ATP5MC1, GTF2IRD1, SYT4, NAE1, PRSS21, SKI, RPS6KB1, PIAS2, ABHD2, CEMIP, PPP4C, PSD4, E2F7, TBCCD1, ZFR, MAN2B1, PRKCE, PERP, BZW1, KEAP1, AP3D1, ZNF768, CDC42SE2, TUBB2A, HSPG2, ENTPD1, RFX3, LAMC1, GATAD2A, CLIP4, RBM4, MAP3K7, PIP4P1, MPP2, BST2, FN1, STRIP1, ZBTB18, SLC7A6, TMEM35B, YWHAH, TRAF3, BOLA3, FHIP2A, SACK1B, DRC4, CDC23, RASSF2, BCAT1, NTMT1, KAZN, TXLNA, MYL12A, ACSL4, PTP4A1, ABCF3, SLC11A2, KMT2D, TMEM154, FASN, COG8, ADAM9, LAPTM4A, RANGAP1, ZNF518B, SMARCA5, GTPBP1, SPRTN, FNTB, HNRNPLL, ASXL1, NUP58, FASTK, ENTPD4, DMPK, CCNT2, GABARAPL1, ARHGAP5, ARL8A, FCF1, DNAJB11, USP31, TBL3, AP2A1, AUP1, AREL1, BIRC5, DNAJC13, RPS16, PABPN1, PRPF8, RPLP2, PORCN, RELT, PLAUR, REL, VAMP8, MAPK6, RASSF5, LARP4, ULK1, SEPTIN2, FYCO1, RAB3IP, ITGA2, SESN2, APBB1, CDC42, ITPR1, GARS1, IER3IP1, PAICS, BPNT2, GRN, ARHGAP12, ARFGEF3, ZNF30, CACUL1, CDC25A, SIK1, SLC35F5, CUL9, IFRD2, TBC1D31, TPM3, EPC1, IST1, MED9, TMEM115, SYS1, LSM11, SLC12A4, BCL6, PIK3R2, ATXN7L3, DUS1L, KIF21A, ATG12, STC1, PIP4K2C, SPC24, MCL1, APP, PNPLA6, SLC39A4, CDX2, RAD54L2, SLC35E1, TFPI, PRSS23, AXIN2, SIRAL2, SPTBN5, XRN1, SLC39A14, OGFOD3, TMEM101, ZNF512B, MARS1, TSLIG3B, LTBP3, GUSB, TIMM10B, ADAM11, VPS72, ERAL1, CCNE2, LATS1, ELOC, CHMP4B, ZNHIT6, NEMF, PAQR3, SQSTM1, DHX33, CHST10, FLOT1, SEC22C, NEFL, B3GNT2, UBE2V1, SPRY1, HNRNPF, VHL, SLC71A1, RNF217, ZNRF2, IPO13, NCOA5, FBXO22, RAB8B, IGF2, PRKAA1, FLCN, NKX3-1, TMEM41A, CTCF, SPPL3, MIGA1, ZMAT3, NNT, PTCH1, ZNF277, SRSF5, POGLUT3, PTPA, RBM25, HOXC8, ASNSD1, KIF18B, ALKBH5, ARHGAP21, GEMIN4, TIMP2, PRTG, USP25, YEATS2, KIF1C, UHMK1, GAN, RBM26, LMF2, MCM3AP, CERS2, ASPNAT, RNF144B, GATA6, AUTS2, C1orf226, LRRC27, FHL2, IFNGR2, POU2F1, H2AC12, FRK, ANKS1A, H2BC26, SNRNP48, SLC10A7, GNL1, EGR1, C6orf47, TRIL, ABL2, GFRA1, ERN1, SCAMP2, BCL2L13, POLDIP2, SPTBN1, SGK1, FOXO1, HNRNPA2B1, NOP9, ECHS1, IL11RA, ZNF644, COL12A1, HELLS, WIPI2, IGFBP3, FRAT2, SNX8, ACKR3, DNAJA1, MIDN, TM9SF2, DUSP6, GUK1, HS3ST3B1, AZIN1, SGCB, KMT2C, LARP1, NPHP4, PPIP5K2, GCC2, UBFD1, DCP1A, MPDU1, ZNF577, THRAP3, TNS2, TSC22D2, BRF2, FANCA, FUCA2, RPS6KA3, CCDC127, RPA2, ENTR1, CASKIN1, ERCC2, GNAI3, GNAS, UNG, CBX5, SYNJ1, PIDD1, ACSS2, ASNS, STON1, FNDC3B, CD164, FAM229B, CDK4, ARHGEF18, ISYNA1, TPM2, ICOSLG, YTHDC1, COL25A1, ZFP1, SLC25A12, LRPAP1, RBL1, SMURF1, POU2F2, UST, YTHDF1, ZFHX4, RPRD1B, PABIR2, SLC35G2, USP14, GTSE1, CHD3, CARM1, ZFAT, FBN1, DSEL, PODXL2, PDLIM5, CHCHD6, MAPK1IP1L, SGMS2, PTGDR, AHR, SMG7, XPO7, RIMS3, SMDT1, ERG28, ZNF236, HS3ST5, RTN4, ASGR2, DYRK1B, RABGAP1, SCARB1, PPM1A, EN2, TRA2B, TOB1, ARF3, CYB5B, CFAP20DC, SBNO1, HRK, EML5, SEPTIN5, TAX1BP3, OCRL, DDX56, CISD1, ACOT8, ZNF800, CDS2, PPTC7, NDUFS8, HSPA8, GSK3B, ZDHHC12, DCAF1, VTCN1, PLEKHA1, BRD4, H3C8, NUP160, KICS2, PRDM1, ATXN7L3B, SEMA4D, SAMD10, MYOF, EPB41L2, IL1R1, PDE4DIP, THAP7, GLE1, AP5Z1, PHLDA3, CA8, ODF2L, RCAN3, LRRFIP2, RAB23, ALDH2, ZNF780B, LMO4, SRSF2, BUB3, HECTD4, HACD3, MED14, SELENON, SDC4, TMEM59, PLPBP, ARL8B, AHNAK, CCDC80, TMUB2, VSIR, YIPF3, RBM14, QSOX1, TRAK1, C2orf42, ARHGAP35, CD300A, RABL6, GOSR1, PEDS1, IGFBP4, RAI1, PHC3, SLC16A9, BRI3, GPATCH8, KCTD20, TTPAL, HEATR5A, DENR, TNFRSF1A, AP2B1, UBL4A, HNRNPA1, NARF, SOCS6, PRKDC, FGFR1, SECISBP2L, PLD3, PPIG, ANKMY1, LAMTOR1, ANKRD17, NF1, PDIA4, FBRS, SLC39A3, FURIN, CDC37, ACTR3, NUP188, PISD, GGA3, CDK17, INO80D, RAPH1, SLC20A2, CCDC83, FEM1B, KCNN4, ARHGAP4, ACTB, JARID2, URB2, PCNA, IRS4, LENG8, NAPEPLD, SON, DMTF1, PSMA5, AP4B1, FBXL18, RPL15, ADAM15, PRDX3, CCNYL1, DHX36, SLC18A2, SPARC, UCKL1, RBM12B, FAM43A, RALGAPB, TFCP2, SGPP2, GINS1, NECTIN1, RYR3, ARHGAP1, HAS2, ROCK2, DYRK2, KLC1, ZNFX1, TNFRSF21, TOGARAM2, PDP1, TCFL5, CCND1, TP53INP1, GOLT1B, PTPRF, CNOT4, NAA30, CBR3, TARBP2, USO1, MAZ, CDT1, NPLOC4, H3C11, CYSTM1, HDGF, TGFBR3, LRRC1, YWHAQ, UBE2Q1, ZNF202, SYNRG, SARM1, MTHFR, ZBTB47, BLCAP, INPP5E, IPPK, PTPN13, INCENP, KMT2A, TMC8, SOAT1, CARMIL1, MARCKS, CPXM2, MAFG, MEIS1, ACVR2A, ATP8B2, FYRD1, EIF2AK2, STK11, MTMR2, RBBP6, TMEM263, TMEM167A, CASK, PHKA1, IRS2, GLYR1, MIEF1, PAG1, PLEC, CLCA1, MAPRE3, SEC24A, PGLYRP2, CDV3, EFEMP1, BLTP2, MTF2, CBX6, NSD1, CDK5R1, PPWD1, RTL10, MAGED1, C1orf198, P2RY11, CBX4, HINT1, FDXR, SF3A3, PTTG1IP, GPR180, ZNRF1, JPT2, OTUD3, RPN2, DDX21, PNRC2, DDOST, ZNF503, NDEL1, DDB1, RPL7A, PELP1, LURAP1L, TFAP2A, GPR107, NRP2, TMEM161B, ATF7, USP53, MRPS25, FNDC3A, PDS5B, ZKSCAN2, TIMM22, ACVR1B, CPEB4, ADAR, REXO1, RERE, PPIF, PGD, SEH1L, LOXL4, CRAMP1, IRF1, SPART, PTPRJ, PHF10, AGPAT1, TAF13, GALNT1, SLC35C1, DPM3, SUZ12, SPRY4, PRKCD, ADGRL1, CLU, FBXO46, SNRK, COMT, CPSF7, ZBTB34, DAG1, ANKRD28, ATXN1L, KDM5B, TMED10, SLC39A1, PHYHIP, TSLIG3A, CEP350, CLTC, RYK, NUCKS1, BET1, SOBP, PLEKHG3, DCAF8, DGCR2, MACF1, PTBP3, DOCK6, MAFK, SLC7A1, OAS3, IFI30, USP6NL, SIPA1L2, ARRDC4, TERF2IP, TAF7, ACTR2, NRAS, SLC39A6, RPL18, ATP5MG, TENT4A, SLC5A3, DNAJC14, HSPA1B, MYO5A, SLC39A10, FZD9, ARPC1B, AGO3, RBPJ, USP22, ZNF181, CCND2, HERC1, SQLE, LUC7L3, CSDE1, SFT2D3, YRDC, HSPA4L, FOCAD, EHMT1, UBE2H, TDP2, SLC39A9, ZNF267, GNS, SNRNP200, MRPL1, PSMD7, CXXC1, DICER1, EPHA4, PREP, EPM2AIP1, LMBR1L, SLC29A1, ABCF2, ZNF652, TTL, JOSD2, PRR13, NACA, TRIB1, SURF4, MYT1L, CCNT1, PPP1R11, ZDHHC16, RHBDD3, MKRN1, ONECUT2, TBK1, FRS2, MAF1, FASTKD4, PLCL2, SCRIB, ENTPD7, CPEB2, SENP2, NAP1L4, MCFD2, MKNK2, HTT, UBE3C, BDKRB2, TMED2, ATP6V0E1, BRD3, TMED9, HSP90AB1, GPR157, ZBTB45, AARS1, AMDHD2, JADE2, SFXN1, SOCS7, CENPB, KIFAP3, PHF3, KRIT1, RNF168, ARCN1, LTB4R2, ABL1, CALM2, RPS29, CAND2, PRDM4, PGAP6, SACK1G, HOXA10, OGDH, MTFR1L, RECK, FKBP2, TNFRSF12A, H2AC14, QKI, NRARP, PEX19, FKBP11, ZBTB9, GNAT1, AK3, MYB, VCP, PPRC1, SELENOW, MIA3, ALS2CL, TTYH2, MYCBP2, SIPA1L3, MSN, SLCO3A1, CDC42EP2, STARD13, ZEB1, PGM2L1, ATXN7, ZNF346, PINK1, NDUFAF4, TEX261, GATC, PDZD8, MSANTD4, SCLY, IRX3, HSPH1, PEG10, TMEM164, TM4SF1, FERMT2, ZBTB33, PCMT1, PABPC1, FBXO38, C11orf24, RASSF8, CLCN3, LRP1, XKR7, PLEKHM2, HSPA9, GSE1, SACS, KAT6A, SMAD3, RASGEF1B, SLC37A4, KPNA1, ZNF284, NAA25, TRIM11, NBPF1, TMBIM6, RAD23B, PARP6, CD2AP, H3C10, NPEPPS, LEMD3, IAH1, RBM6, BCL2L11, ZBED5, PMPCA, LARP4B, TPRG1L, MMP14, NIPA2, SLC25A3, UQCRH, ANKRD9, ICMT, SSRP1, PI4KB, MLEC, FOSL2, RNF8, LCOR, TBPL1, NPTX2, BCOR, GLCE, PCYT1A, KCNC4, PROSER1, DDAH1, ZNF691, AMOTL1, SH3GLB2, CHAMP1, JKAMP, NAP1L1, CBX2, TMEM167B, BECN1, MIDEAS, EPN1, ADGRE5, CAMSAP1, SRCAP, CLASRP, MXD3, AKAP12, UBQLN2, TRIM35, CD48, TTYH3, XYLT2, RPP25, GET4, PHF19, CCIN, UBQLN4, ACSL3, ITCH, TRAP1, ACTR3B, ABHD17B, COPS7B, NACC2, TNC, C1QBP, PAPPA, KMT2E, LAMP2, FTCD, DDX6, HMGA2, MIB1, PRICKLE2, TMED8, ZYX, TOR1AIP2, PPM1D, RNF216, FOXK1, GPSM1, KTN1, UGT2B4, NDUFAF3, MUC1, DYNLL2, FRMPD3, JUP, CTTNBP2, GSR, SOCS5, EPB41L4B, IGFBP5, AGO2, PLPP3, ZBTB14, GRPEL2, FOXP4, SLC16A1, WASHC5, INTS5, ICE1, S1PR1, MBNL1, MAP2K1, SMAP1, SCOC, SREBF1, CAMSAP2, VOPP1, ADORA2B, CASP2, DLD, POLR2D, SLC25A39, CMTM4, MYLIP, HGF, AKT3, NCAPD2, MDH2, ARFGEF2, ANLN, NR2F6, SOS2, NONO, FOXN3, FZD6, FAM168B, PDXK, KIF5B, DVL3, ANXA2, IPO8, SEMA4C, GTF2H1, SFMBT2, NATD1, MDH1, ROMO1, RARB, GFER, ZMYM4, EPHB4, CCNE1, RREB1, RNPS1, ZDHHC7, C5orf24, CCDC97, ATL3, CHIC1, ANKS6, MAP2K3, SYMPK, PELI3, CALR, KHNYN, ZNF282, TCF7L2, KCNK6, DOCK11, RFK, MICB, KCNH2, RAB1A, NUP210, NPPC, PSAT1, MTCL2, ISG20L2, CPEB3, LITAF, ZBTB38, MAN1A1, TSPAN3, ATP13A3, ZNF567, IP6K1, PNISR, SMURF2, GLI2, CALU, DNAJB4, MESD, BAZ2B, KRT33B, TMC6, CNIH4, ARID1A, NAT16, PIK3CB, CAMTA1, IFT172, PHF23, SERBP1, TAOK2, SHOC2, YKT6, DCBLD2, OLR1, RNMT, CA9, PREB, H2AC25, TLL1, ZBTB39, IGFBP7, SNCG, RBM19, ILF3, NCKAP1, H2BC8, LRRK1, PWWP2B, DHX9, BTAF1, PTGR3, CHPT1, TSC22D3, RGL4, PARP16, ECHDC1, CDC14A, SH2B1, IARS1, RIC1, SLC7A2, MAPK8, GAREM1, SPIRE2, PIM2, RNF114, LYPLA2, SESTD1, ELL, SCAF8, PYCR2, DNAJC10, POLDIP3, SPSB4, PLPP6, SFI1, VKORC1, ATP5MC3, PCGF3, CXCL14, BABAM2, MAP3K9, REST, B4GALT1, OTUD7B, ZCCHC3, CHMP2A, SLC41A2, SRPRB, SH3BP4, MAN2C1, PPP2R1A, ZNF620, SLC10A3, MINK1, PBXIP1, MTOR, PLEK, MGAT4B, ATG14, MBD3, HMGCS1, PIK3R1, DOC2A, LMNB1, CUL2, LYPLAL1, ARV1, TBC1D24, KHDC1, DENND4B, METAP2, CACNB4, LRRC41, PEA15, KCNQ5, USP42, KBTBD2, PRR3, CD63, MBNL2, MRPS18C, SH3RF1, BAZ1B, IRF2BPL, MKX, PHF20, SCML2, UTP25, GPRC5A, PIM1, RTL6, SLC38A7, CDC25B, CERCAM, LRRC8B, PURA, LSS, PRRT2, TRIM25, CD180, VGLL4, P3H2, SEC61A1, PPP4R2, HACL2, PSKH1, RAB1B, SERPINB6, PSMB1, TLK1, BTN3A3, MBP, KBTBD6, VTA1, TMF1, PLAA, GDE1, RAD51C, MAMSTR, BSPRY, OGT, H1-2, PROCR, H2AC4, ALDH3B1, USP48, ADSL, SLIT2, PAK2, TNPO2, SLC61A1, CHEK1, SNX16, USP38, SORBS3, ZSWIM3, KIF5A, DNAAF5, YIPF6, PPP1R14C, GRB2, TANGO6, SYNGAP1, MBD4, CYP51A1, VAPB, ZNF704, RBBP4, CPD, CPNE1, SYAP1, COP1, ANKH, CLUH, PLAG1, DSE, SMARCA1, MTR, FBXO3, AKAP9, ZBTB40, CHP1, THAP2, RRP12, EIF1AX, DCAF10, CNKSR3, EIF2B2, H2AZ2, RETREG2, SERPINH1, PTPN12, CLNS1A, CRIM1, NAPG, MTMR3, RAB9A, TET3, UBE2W, NIPBL, NOL4L, UNC13A, ANKHD1, SUMO3, PLXNA1, PTGS2, G3BP1, SPCS3, NLRP1, FBXW7, HEYL, ATF6, WNT5A, FRRS1L, C11orf68, EEA1, MAP4K2, CDADC1, DNAH9, BRAF, ARHGAP32, VMA21, POLR2L, TMEM181, CANX, ZNF622, RARS1, PUM2, PPP1R15B, ATP6V0B, SF1, MAP7, HBP1, XRCC5, CEP55, MED11, NRDE2, C1orf21, HPS4, MTF1, GNB2, NFKBIL1, IQGAP1, TNFSF9, GOLIM4, TCP1, EPCIP, BTG2, SLC30A7, IREB2, ZBTB16, NEGR1, CCNL2, KIF13A, SLC12A2, PHC2, APOL2, HIPK2, OOEP, TOMM20, GPR176, LTAP1, ZDHHC8, EVL, HNRNPU, E2F3, HSPA14, RRBP1, UPF1, DMAC2L, NUCB1, OSCAR, PCNX3, LRIG1, ZFP91, POLR2E, ZCCHC2, FLOT2, HCFC2, PGRMC2, VPS25, COL6A1, ZDHHC4, CRY2, SYNGR2, TMEM87A, PRKRA, RAVER1, H2BC21, DEDD2, TMEM185A, B4GALT5, PLEKHB2, INSIG1, CDK1, CIRBP, TRIM71, NFIC, SLC25A1, ZNF264, TLE4, NSD3, GPR27, RSF1, NSMF, NUFIP2, ZNF844, IRF2BP1, TNFAIP3, FARSA, SRI, MRPS23, DAP3, TEX264, BBC3, WEE1, MSL1, CREBL2, CAPZA2, ENDOV, RHBDF2, OTUB1, RCE1, MGAT4A, INPP5B, AGK, WNK1, PLS3, CCDC102B, PKM, ADNP, UBAP1, DCP2, SOWAHC, SPEN, ZIC5, CSNK1D, SRPRA, GATAD2B, WBP1, NOB1, EXD3, DAGLB, HPS3, IPO9, TIMM50, MRPS35, TMEM121, NDST1, WDR53, MTMR4, KDSR, CYTH2, SLC22A6, STK40, ANKRD36, PYM1, LY6E, WDR6, SLC1A4, KDELR2, SLC25A42, IGF1R, COX5A, SPI1, THOP1, ZNF585B, TRAF5, PRKAB2, BRCA2, SEPHS2, SPATA2, ATP2A2, ALDH16A1, MAPK1, ELOVL5, RPS6, PLEKHA5, ZBTB43, SMPD1, HMGN4, LEPR, SMO, MARCHF6, INPP5A, FUT4, FAM135A, PHLPP2, RABGEF1, SNRPB2, U2SURP, CDK6, TOX4, ZFYVE1, NOTCH2, FDPS, EIF3K, ATOX1, MMP2, ZC3H11A, IL11, ZNF275, LDOC1, PLSCR4, TVP23C, EIF4G1, PLA2G15, SRSF1, SUSD4, PDCD1, TMEM258, CD151, NAA40, NOP2, H2AC11, CELF1, MAST2, ID4, KPNA4, INPP5F, NRXN2, TRIP11, PPT1, ZNF678, AQR, SMAD7, PDIA6, ASGR1, SUCLG1, ANKRD27, RICTOR, RUNX1T1, KLHL18, STX17, LRIG2, ALDH6A1, FEM1A, PAGR1, NKAP, IKBKB, WDSUB1, NME3, AMIGO1, POLD3, CRK, PIGT, ACTR1A, SIDT2, DLL1, MOV10, APLP2, VCPIP1, SHISA5, IPO5, TMTC3, BBX, ADRA2B, PEDS1-UBE2V1, CLCN5, TPCN1, ERCC6, COPS7A, HAPSTR1, STRADB, EIF4A2, DLC1, MTARC1, LPGAT1, TLN1, NRDC, ALDOA, MTPN, TUBB, ASH1L, POM121C, GPATCH2, NCOA4, ABHD16A, ADAMTS5, TSR1, JAK1, SEMA7A, BAG4, PANK1, C3orf38, SNTB2, SLC9A2, RAB3D, GNB1, SLC4A2, TTC39A, MYD88, ZNF367, ARK2N, GBF1, GLMP, NDUFA12, MNT, ABCE1, ARFRP1, RASEF, IRF2BP2, MPZL1, RPS14, RPLP1, SPRED1, PKDCC, TMEM64, TXN2, STAG2, LPAR3, CYP26B1, DHX15, PGK1, MTMR10, JUN, VPS13A, GLP2R, LANCL1, UBE2D3, KIF4A, EEF1D, MAP3K21, PRKAA2, FBXO21, UBE2O, AGO1, GTF2H3, PLRG1, SEPTIN9, TBC1D9, RUBCN, ABCC6, NBR1, TTC17, ACVR2B, RPL23, CC2D1B, ESD, GPBP1L1, RPL14, SLC29A2, MICA, PIAS1, ANKHD1-EIF4EBP3, PLOD2, IPO7, CDKN1A, AHNAK2, SLC6A8, CXCL5, RNF187, CHD4, CCDC88C, FBXO30, SLC33A2, ZNF592, TAOK1, SRRM2, GTF3C2, CRTC2, RBM5, H2BC12, INTS6, FAM171A1, TMEM200C, ATP6V1B2, PI4K2B, EPG5, CRAT, RNF111, ABI2, ITM2C, NAV1, ANKRD13D, CDON, NHSL3, MED1, ADAMTS13, TAF3, CCNG1, GDI2, PIP4P2, TENT2, CDS1, TSC22D1, UBE2T, SCAMP4, HIF1A, DESI1, PDE3A, FAM120A, CLDND1, WDR43, HSP90B1, TYK2, TNRC6A, DCTN5, KPNA5, DENND6A, SRM, SNX18, ASCC1, ARID5B, SP1, TMEM109, KLHL15, AVL9, MYG1, GGA2, KIF1A, AGPAT2, ENPP4, ATP5F1A, RAB11FIP3, PRRC1, AGRN, PRKCSH, COL4A2, PRDM13, ZNF621, BCL2L12, CSNK1E, SUGT1, FAM89A, NSF, SLC15A4, SUMF2, L2HGDH, FGF2, CRKL, NECTIN3, STT3A, AKAP10, CLDN4, ARHGAP30, LUZP1, DHX30, EFTUD2, PUF60, C12orf76, CAAP1, TIMM13, UBR4, SOCS2, OSBPL3, SRGAP3, ZFHX3, CBS, LAMTOR4, UTP15, MFN2, CHRNA5, SLC35E2B, REPIN1, ANKRD50, ACP2, PRKAR2A, TULP4, NCOR2, ANKFY1, MOB4, PPIL4, ST3GAL1, PRDX4, PID1, CSE1L, LCORL, ANKRD52, MAT2A, PTBP2, ZNF449, EMP2, HSPE1-MOB4, TMEM123, RAB15, ODC1, SIK3, MED20, AMMECR1L, UBR3, SMAD5, HK1, SCAF4, TTC3, MYBL1, PPP1R15A, EDC3, BAG6, DECR1, KDELR1, COMMD1, STK35, TMEM268, SLC25A29, TNRC6B, SMIM13, LCP1, MMP1, ARL3, CNOT6L, CSNK2A1, WDR13, RPL19, CACNA2D1, ZNF326, BNIP2, MGAT1, CDAN1, ARMH3, MANBAL, MRPL20, WNK3, NPM1, UNC5B, GSTP1, SOX11, SYPL1, BRD2, INVS, MIER2, EXT1, C11orf58, PPP2R1B, KLHDC3, AEBP2, ASF1B, AKAP11, IFIH1, DIS3, H1-4, SREBF2, VEGFA, ZNF460, DIAPH1, TICRR, HIGD1A, CHAC1, CNOT8, TRMT9B, FGD4, DCAF17, DPYSL5, ARF1, PLA2G12A, DMRT2, ZNF224, ZC3H10, RAB14, ENTPD6, ARL2, RAB5B, SSU72, VAV2, KPNB1, LRFN4, EPAS1, CDCA4, CENPT, UBE2M, CLSPN, DHX8, TUT4, PUM1, GRAMD2B, SNRPB, RPL38, TXNIP, PPP2R5C, ABCF1, SRD5A3, ELK4, ENTREP3, STAU1, CCNF, KLHL40, SLC19A2, HOXA7, C2orf68, LPAR1, PPP1CC, RNH1, GPAM, CLDN12, AKR1B10, RIN1, CTDSPL, CD274, RANBP6, NAB1, LATS2, SLC38A9, PSME3, KIF1B, YIPF4, GTF2A1, PLEKHJ1, KRT18, OGFR, STMN1, PRC1, HOXC11, DYRK3, SLC25A22, XPNPEP3, PDHX, DLGAP3, SAMSN1, HNRNPA1L2, PIF1, TNPO3, RASA1, SLC35G1, SREK1, SMC3, MCU, CBFB, CLEC2D, NUDCD3, LZTS2, RNF38, LIMD1, UBE3A, ZNF510, PDE4D, KPNA3, TNFAIP1, RAB35, SDF2, NLGN2, NPR3, BCAP29, TTLL5, DYNC1LI2, FAM181B, CIDEB, RMND5A, PROX1, APBB2, PAQR6, TUBB4B, ZBTB6, ADORA3, EFNB2, MAP1B, PDCD4, SLC44A2, MAPRE1, ZSWIM1, BCL2, SALL1, CHUK, CKB, GALNT2, ZBTB10, TGIF2, TM9SF3, GFPT1, RGMB, CHST5, DDX46, LY9, MAP3K1, ARIH1, DAAM1, CALM1, RIF1, SLC1A5, TCF3, STAT3, SALL2, BACH1, MBD6, ZNRF3, STK38, LAMP1, PSMD11, CDC37L1, SIAH1, TMEM250, KCNK1, TRAPPC10, EPHX4, ADSS2, ACOX1, RNF213, RBMS1, RAB11A, WDR89, FAM171B, DRD1, CAMTA2, ODAD3, SH3D19, RPS25, PEX5L, CUX1, CDC5L, GDPGP1, SAMD8, MATR3, ZDHHC18, CALM3, PAFAH1B2, REV3L, PPM1F, FBXL19, PILRB, PLIN5, UBE4B, POLR1A, YIPF5, PPM1K, POLR3A, NDUFC2, TCF20, KDR, DNAJC5, POLR2H, NDRG2, RNF149, TMEM134, INPP4A, DHRS2, GUCD1, XRCC6, TGFBRAP1, MFSD12, EPS15, UBN2, HUWE1, SZT2, RPL30, STXBP1, RRM2B, HEATR6, SPINT2, RORA, SAT1, MATCAP2, UBE4A, SPATS2, ENAH, HYOU1, TBC1D2B, TBL1XR1, RSBN1, UBE2Z, ORC4, CAPG, SMAD2, RIDA, COL1A2, EIF4G2, APPL2, LMAN2L, FBXL20, ADAMTS1, SESN1, DPAGT1, TM7SF2, CIC, GRSF1, CTSL, ZNF75D, ASB1, RGS16, SETD1B, B4GALNT3, EMD, TMEM127, TMEM203, OSBPL7, TMTC4, CEMIP2, FARP2, MAVS, SETD3, HLA-C, PPP1R12A, DPP8, EML4, ZSWIM9, TBC1D13, CERT1, INSR, PIGS, WDFY3, TMED7, PLK1, PTPRD, CYB561A3, FAM91A1, PKIA, TOP2A, EDARADD, PRRC2C, GPR63, LRRC47, NIN, DNM1, PACC1, PFKM, PALM2AKAP2, APH1A, PSMD1, ATP1B1, AKIRIN1, ATP1B3, CNOT1, HIBADH, RAP1GAP2, TMEM100, CREBZF, TPRG1, CYB561, SKIL, AP2S1, RS1, AMER1, NUP98, PTGES3, TNK2, ACLY, IFNAR2, UFC1, TNFRSF10B, PLXNA2, HNRNPDL, NUF2, CADM1, STIM2, TOP1, ANAPC13, UBE2I
